Paper: PMC12838582
Gene lists read by software from the paper's tables and supplementary files (Rummagene). Names were converted to human gene symbols, whatever the organism studied; row order is not kept.

Column: biomolecules-16-00067.nxml-Table_2-Mediators
Genes (6): CCL25, GSTP1, HSPA1A, LDLR, PTEN, ZDHHC16
